Paper: PMC4116514 (part 4 of 10)
Source: Rummagene, which extracts columns of genes from supplementary tables. Genes are given as human symbols even where the study used another organism, and not in the table's order.

Column: oncotarget-05-3697-s001.xlsx-2123_ODMGs-NCBI_Gene_symbol
Caption: Biotechnology Information (NCBI) [14] databases, 538 genes had official gene symbols and Entrez IDs (**Supplementary Table S1**)
Genes (2113): AAAS, AARS1, AASS, ABAT, ABCA1, ABCA12, ABCA3, ABCA4, ABCB11, ABCB4, ABCB7, ABCC2, ABCC6, ABCC8, ABCC9, ABCD1, ABCG5, ABCG8, ABHD12, ABHD5, ABL1, ACAA1, ACAD8, ACAD9, ACADL, ACADM, ACADS, ACADSB, ACADVL, ACAN, ACAT1, ACE, ACOX1, ACP2, ACSL4, ACTA1, ACTA2, ACTB, ACTC1, ACTG1, ACTN2, ACTN4, ACVR1, ACVR2B, ACVRL1, ACY1, ADA, ADA2, ADAM9, ADAMTS10, ADAMTS13, ADAMTS2, ADAMTSL2, ADAMTSL4, ADAR, ADCY10, ADGRG1, ADGRV1, ADSL, AFF2, AFP, AGA, AGGF1, AGL, AGPAT2, AGPS, AGT, AGTR1, AGTR2, AGXT, AHCY, AHI1, AICDA, AIP, AIPL1, AIRE, AK1, AKR1D1, AKT2, ALAD, ALAS2, ALB, ALDH18A1, ALDH3A2, ALDH4A1, ALDH5A1, ALDH7A1, ALDOA, ALDOB, ALG1, ALG12, ALG2, ALG3, ALG6, ALG8, ALG9, ALK, ALMS1, ALOX12B, ALOXE3, ALPL, ALS2, ALX3, ALX4, AMACR, AMELX, AMER1, AMH, AMHR2, AMMECR1, AMN, AMPD1, AMPD3, AMT, ANG, ANK1, ANK2, ANKH, ANO5, ANOS1, ANTXR2, AP1S1, AP1S2, AP3B1, AP4M1, APC, APOA1, APOA2, APOA5, APOB, APOC2, APOC3, APOE, APP, APPL2, APRT, APTX, AQP2, AR, ARFGEF2, ARG1, ARHGEF6, ARHGEF9, ARL11, ARL13B, ARL6, ARSA, ARSB, ARSL, ARVCF, ARX, ASAH1, ASCL1, ASL, ASPA, ASPM, ASPSCR1, ASS1, ATCAY, ATF1, ATL1, ATM, ATN1, ATP10A, ATP13A2, ATP1A2, ATP1A3, ATP2A1, ATP2A2, ATP2C1, ATP6AP2, ATP6V0A2, ATP6V0A4, ATP6V1B1, ATP7A, ATP7B, ATP8B1, ATPAF2, ATR, ATRX, ATXN1, ATXN10, ATXN2, ATXN3, ATXN7, ATXN8, AUH, AURKC, AVP, AVPR2, B2M, B3GLCT, B4GALT1, B4GALT7, BAG3, BARD1, BAZ1B, BBS1, BBS10, BBS12, BBS2, BBS4, BBS5, BBS7, BBS9, BCHE, BCKDHA, BCKDHB, BCL10, BCL11A, BCL2, BCL6, BCL7B, BCO1, BCOR, BCR, BCS1L, BDNF, BEST1, BFSP1, BFSP2, BICRA, BIN1, BIRC3, BLM, BLOC1S3, BMP2, BMP4, BMPR1A, BMPR1B, BMPR2, BPGM, BRAF, BRCA1, BRCA2, BRIP1, BSCL2, BSND, BTD, BTK, BUB1B, BUD23, C1QTNF5, C2, C3, C4A, C4B, C5, C6, C7, C8A, C8B, C8G, C9, CA2, CA4, CABP4, CACNA1A, CACNA1C, CACNA1F, CACNA1S, CACNA2D4, CACNB2, CACNB4, CANT1, CAPN10, CAPN3, CASP10, CASP8, CASQ2, CASR, CAT, CATSPER2, CAV1, CAV3, CAVIN1, CBFB, CBS, CC2D1A, CC2D2A, CCBE1, CCDC50, CCDC6, CCN2, CCN6, CCND1, CCNQ, CCT5, CD19, CD24, CD36, CD3E, CD3G, CD40, CD40LG, CD46, CD8A, CD96, CDAN1, CDC73, CDH1, CDH15, CDH23, CDH3, CDK4, CDK5RAP2, CDKL5, CDKN1B, CDKN1C, CDKN2A, CDSN, CEBPE, CECR2, CEL, CEP290, CERKL, CETP, CFB, CFC1, CFC1B, CFH, CFI, CFL2, CFP, CFTR, CHAT, CHD7, CHEK2, CHL1, CHM, CHMP2B, CHMP4B, CHN1, CHRNA1, CHRNA2, CHRNA4, CHRNB1, CHRNB2, CHRND, CHRNE, CHRNG, CHST14, CHST3, CHST6, CIITA, CILK1, CISD2, CLCF1, CLCN1, CLCN5, CLCN7, CLCNKA, CLCNKB, CLDN1, CLDN14, CLDN16, CLDN19, CLIP2, CLN3, CLN5, CLN6, CLN8, CLRN1, CNBP, CNGA1, CNGA3, CNGB1, CNGB3, CNNM4, CNTN1, CNTN4, CNTNAP2, COCH, COG1, COG7, COG8, COL10A1, COL11A1, COL11A2, COL17A1, COL18A1, COL1A1, COL1A2, COL2A1, COL3A1, COL4A1, COL4A3, COL4A4, COL4A5, COL4A6, COL5A1, COL5A2, COL6A1, COL6A2, COL6A3, COL7A1, COL8A2, COL9A1, COL9A2, COL9A3, COLQ, COMP, COPG2, COQ2, COQ8A, COQ9, CORO1A, COX10, COX15, COX4I2, COX6B1, CP, CPA4, CPA6, CPAP, CPOX, CPS1, CPT1A, CPT2, CR1, CR2, CRB1, CRBN, CREB3L1, CREB3L2, CREBBP, CRIPTO, CRLF1, CRTAP, CRX, CRYAA, CRYAB, CRYBA1, CRYBA4, CRYBB1, CRYBB2, CRYBB3, CRYGC, CRYGD, CRYGS, CRYM, CSF2RA, CSF2RB, CSF3R, CSNK1D, CSRP3, CST3, CSTB, CTDP1, CTH, CTLA4, CTNNB1, CTNND2, CTNS, CTRC, CTSA, CTSC, CTSD, CTSK, CUBN, CUL4B, CUL7, CXCR4, CYB5A, CYB5R3, CYBA, CYBB, CYCS, CYFIP1, CYLD, CYP11A1, CYP11B1, CYP11B2, CYP17A1, CYP19A1, CYP1B1, CYP21A2, CYP27A1, CYP27B1, CYP2R1, CYP4F22, CYP4V2, CYP7A1, CYP7B1, D2HGDH, DARS2, DAZ1, DAZ2, DAZ3, DAZ4, DBH, DBT, DCAF17, DCLRE1C, DCN, DCTN1, DCX, DDB2, DDC, DDR2, DDX3Y, DEK, DES, DGUOK, DHCR24, DHCR7, DHFR, DHH, DHODH, DIAPH1, DICER1, DKC1, DLAT, DLD, DLEC1, DLG3, DLK1, DLL3, DLX3, DMBT1, DMD, DMP1, DMPK, DMRT1, DMRT2, DNAAF2, DNAH11, DNAH5, DNAI1, DNAI2, DNAJC19, DNAJC30, DNM2, DNMT3B, DOCK8, DOK7, DOLK, DPAGT1, DPM1, DPYD, DPYS, DRD2, DRD5, DSC2, DSC3, DSG1, DSG2, DSG4, DSP, DSPP, DTNA, DTNBP1, DUOX2, DUOXA2, DUX4, DYM, DYSF, EBP, ECE1, ECM1, EDA, EDAR, EDARADD, EDN3, EDNRB, EFEMP1, EFEMP2, EFHC1, EFNB1, EGFR, EGLN1, EGR2, EHHADH, EIF2AK3, EIF2B1, EIF2B2, EIF2B3, EIF2B4, EIF2B5, EIF4H, ELAC2, ELANE, ELN, ELOVL4, ELP1, EMD, EMG1, EMX2, ENAM, ENG, ENO3, ENPP1, EOMES, EP300, EPAS1, EPB41, EPB42, EPHA2, EPHB2, EPHX1, EPM2A, EPOR, ERBB3, ERC1, ERCC1, ERCC2, ERCC3, ERCC4, ERCC5, ERCC6, ERCC8, ERG, ESCO2, ESPN, ESR1, ESRRB, ETFA, ETFB, ETFDH, ETHE1, ETV1, ETV6, EVC, EVC2, EWSR1, EXT1, EXT2, EYA1, EYA4, F10, F11, F12, F13A1, F13B, F2, F5, F7, F8, F9, FA2H, FAH, FAM20C, FANCA, FANCB, FANCC, FANCD2, FANCE, FANCF, FANCG, FANCI, FANCL, FANCM, FAS, FASLG, FASTKD2, FBLN1, FBLN5, FBN1, FBN2, FBP1, FBXO7, FBXW4, FCGR3B, FCRL5, FECH, FERMT1, FERMT3, FGA, FGB, FGD1, FGD4, FGF10, FGF14, FGF23, FGF3, FGF8, FGF9, FGFR1, FGFR2, FGFR3, FGG, FH, FHIT, FHL1, FHL2, FIG4, FIP1L1, FKBP10, FKBP6, FKRP, FKTN, FLCN, FLI1, FLII, FLNA, FLNB, FLNC, FLT3, FLT4, FMO3, FMR1, FN1, FOLR1, FOXC1, FOXC2, FOXE1, FOXE3, FOXF1, FOXG1, FOXH1, FOXL2, FOXN1, FOXO1, FOXP1, FOXP2, FOXP3, FRAS1, FREM1, FREM2, FRG1, FRMD7, FSCN2, FSHB, FSHR, FSTL3, FTCD, FTH1, FTL, FTO, FTSJ1, FUCA1, FUS, FXN, FXYD2, FZD4, G6PC1, G6PC3, GAA, GABRA1, GABRA3, GABRD, GABRG2, GALC, GALE, GALK1, GALNS, GALNT3, GALT, GAMT, GAN, GATA1, GATA3, GATA4, GATM, GBA1, GBE1, GCDH, GCH1, GCK, GCLC, GCM2, GCSH, GDAP1, GDF1, GDF5, GDF6, GDI1, GDNF, GFAP, GFI1, GFM1, GGCX, GGT1, GH1, GHR, GHRHR, GHSR, GIGYF2, GJA1, GJA3, GJA5, GJA8, GJB1, GJB2, GJB3, GJB4, GJB6, GJC2, GK, GLA, GLB1, GLDC, GLE1, GLI1, GLI2, GLI3, GLIS2, GLIS3, GLMN, GLRA1, GLRB, GLRX5, GLUD1, GLUL, GM2A, GNAS, GNAT1, GNAT2, GNE, GNPAT, GNPTAB, GNPTG, GNRH1, GNRHR, GNS, GOLGA5, GORAB, GP1BA, GP1BB, GP9, GPC3, GPC4, GPC6, GPHN, GPI, GPIHBP1, GPR143, GPX1, GRB10, GREM1, GRHL2, GRHPR, GRIA3, GRIK2, GRK1, GRM6, GRN, GSDME, GSN, GSR, GSS, GTF2H5, GTF2I, GTF2IRD1, GTPBP3, GUCA1A, GUCA1B, GUCY2D, GUSB, GYS1, GYS2, H6PD, HADH, HADHA, HADHB, HAL, HAMP, HAX1, HBA1, HBA2, HBB, HBZ, HCCS, HCN4, HCRT, HDAC4, HDAC9, HES7, HESX1, HEXA, HEXB, HFE, HGD, HGF, HGSNAT, HIBCH, HIC1, HIF1A, HJV, HK1, HLA-DRA, HLA-DRB1, HLCS, HLF, HMBS, HMGCL, HMGCS2, HMX1, HNF1A, HNF1B, HNF4A, HOXA1, HOXA10, HOXA11, HOXA13, HOXA2, HOXD10, HOXD13, HPD, HPGD, HPRT1, HPS1, HPS3, HPS4, HPS5, HPS6, HPSE2, HR, HRAS, HSD11B1, HSD11B2, HSD17B10, HSD17B3, HSD17B4, HSD3B2, HSD3B7, HSF4, HSPB1, HSPB8, HSPBAP1, HSPD1, HSPG2, HTRA1, HTRA2, HTT, HUWE1, HYAL1, HYCC1, HYLS1, ICAM1, ICOS, IDH3B, IDS, IDUA, IFNG, IFNGR1, IFNGR2, IFRD1, IFT122, IFT80, IGBP1, IGF1, IGF1R, IGF2, IGFALS, IGHMBP2, IGLL1, IHH, IKBKG, IL10, IL12B, IL12RB1, IL12RB2, IL1RAPL1, IL1RN, IL2, IL23R, IL2RA, IL2RG, IL6, IL7R, IMPDH1, ING1, ING3, INPP5E, INS, INSM1, INSR, INVS, IQCB1, IRAK4, IRF4, IRF6, ISCU, ITCH, ITGA2, ITGA2B, ITGA6, ITGA7, ITGB2, ITGB3, ITGB4, ITM2B, ITPR1, IVD, IYD, JAG1, JAK2, JAK3, JPH3, JRK, JUP, KANK1, KAT6A, KCNA1, KCNA5, KCNC3, KCNE1, KCNE2, KCNE3, KCNE5, KCNH2, KCNJ1, KCNJ10, KCNJ11, KCNJ13, KCNJ2, KCNK9, KCNMA1, KCNQ1, KCNQ2, KCNQ3, KCNQ4, KCNV2, KDM5C, KERA, KHK, KIF1B, KIF21A, KIF5A, KIFBP, KIRREL3, KISS1R, KIT, KITLG, KL, KLF11, KLHL7, KLK4, KLKB1, KMT2A, KNG1, KRAS, KRT1, KRT10, KRT12, KRT13, KRT14, KRT16, KRT17, KRT2, KRT3, KRT4, KRT5, KRT6A, KRT6B, KRT81, KRT83, KRT85, KRT86, KRT9, KYNU, L1CAM, L2HGDH, LAMA2, LAMA3, LAMB2, LAMB3, LAMC2, LAMP2, LARGE1, LAT2, LBR, LCA5, LCAT, LCT, LDB3, LDHA, LDHB, LEFTY2, LEMD3, LEP, LEPR, LFNG, LGI1, LHB, LHCGR, LHFPL5, LHX3, LHX4, LIFR, LIG4, LIM2, LIMK1, LIPA, LIPC, LIPH, LIPI, LITAF, LMAN1, LMBR1, LMBRD1, LMNA, LMNB1, LMNB2, LMO1, LMX1B, LOX, LPAR6, LPIN1, LPIN2, LPL, LRAT, LRP2, LRP4, LRP5, LRP6, LRPPRC, LRRC8A, LRRK2, LRRN2, LRTOMT, LTBP2, LTBP3, LTBP4, LTC4S, LYL1, LYST, LYZ, MACROD2, MAF, MAGEL2, MALT1, MAMLD1, MAN2B1, MANBA, MANF, MAOA, MAP2K1, MAP2K2, MAPK1, MAPT, MARVELD2, MASTL, MAT1A, MATN3, MATR3, MBTPS2, MC1R, MC2R, MC3R, MC4R, MCCC1, MCCC2, MCEE, MCFD2, MCOLN1, MCPH1, MECOM, MECP2, MED12, MED13L, MED25, MEF2C, MEFV, MEN1, MERTK, MESP2, MEST, MET, METTL27, MFAP4, MFN2, MFRP, MFSD8, MGAT2, MGP, MID1, MIF, MIP, MIPOL1, MITF, MKKS, MKS1, MLC1, MLH1, MLH3, MLPH, MLXIPL, MLYCD, MMAA, MMAB, MMACHC, MMADHC, MMP13, MMP2, MMP20, MMP9, MMUT, MN1, MNX1, MOCOS, MOCS1, MOCS2, MOGS, MPDU1, MPI, MPL, MPLKIP, MPO, MPST, MPV17, MPZ, MRAP, MRE11, MRPS22, MRTFA, MS4A1, MSH2, MSH6, MSX1, MSX2, MT-ATP6, MT-ATP8, MT-CO1, MT-CO2, MT-CO3, MT-CYB, MT-ND1, MT-ND2, MT-ND3, MT-ND4, MT-ND4L, MT-ND5, MT-ND6, MTCP1, MTHFD1, MTHFR, MTM1, MTMR14, MTMR2, MTR, MTRR, MTTP, MUC3A, MUCL3, MUSK, MUTYH, MVK, MXI1, MYC, MYCN, MYD88, MYF6, MYH11, MYH14, MYH2, MYH3, MYH6, MYH7, MYH8, MYH9, MYO15A, MYO1A, MYO3A, MYO5A, MYO5B, MYO6, MYO7A, MYOC, MYOT, NAGA, NAGLU, NAGS, NAIP, NBN, NCF1, NCF2, NCF4, NCOA4, NDN, NDP, NDRG1, NDUFA1, NDUFA11, NDUFAF2, NDUFAF3, NDUFAF4, NDUFAF5, NDUFAF6, NDUFS1, NDUFS2, NDUFS3, NDUFS4, NDUFS6, NDUFS7, NDUFS8, NDUFV1, NDUFV2, NEB, NECTIN1, NEFH, NEFL, NEK8, NELFA, NEU1, NEUROD1, NEUROG3, NEXMIF, NF1, NF2, NFIX, NFKBIA, NGF, NHEJ1, NHLRC1, NHP2, NHS, NIPA1, NIPBL, NKX2-1, NKX2-5, NKX2-6, NKX3-2, NLRP12, NLRP3, NLRP7, NME1, NME8, NOD2, NOG, NOP10, NOP53, NOTCH1, NOTCH2, NOTCH3, NPC1, NPC2, NPHP1, NPHP3, NPHP4, NPHS1, NPHS2, NPM1, NPPA, NPR2, NR0B1, NR1H3, NR2E3, NR3C1, NR3C2, NR4A2, NR4A3, NR5A1, NRL, NRTN, NSD1, NSD2, NSDHL, NSMF, NT5C, NT5C3A, NTNG1, NTRK1, NUP155, NUP214, NUP62, NYX, OAT, OBSL1, OCA2, OCLN, OCRL, OFD1, OGDH, OGG1, OLR1, OPA1, OPA3, OPHN1, OPN1LW, OPN1MW, OPN1MW2, OPN1SW, OPTN, ORAI1, OSMR, OSTM1, OTC, OTOA, OTOF, OTX2, OXCT1, P2RY12, P3H1, PABPN1, PACRG, PAFAH1B1, PAH, PAK3, PALB2, PANK2, PAPSS2, PARK7, PAX2, PAX3, PAX4, PAX6, PAX7, PAX8, PBX1, PC, PCBD1, PCCA, PCCB, PCDH15, PCDH19, PCK1, PCK2, PCM1, PCNT, PCSK1, PDE11A, PDE6A, PDE6B, PDE6C, PDE6H, PDE8B, PDGFB, PDGFRA, PDGFRB, PDGFRL, PDHA1, PDHB, PDHX, PDSS2, PDX1, PDZD7, PEPD, PER2, PEX1, PEX10, PEX12, PEX13, PEX14, PEX16, PEX19, PEX2, PEX26, PEX3, PEX5, PEX6, PEX7, PFKM, PGAM2, PGK1, PGM1, PGM2, PGM3, PHEX, PHF6, PHF8, PHGDH, PHKA1, PHKA2, PHKB, PHKG2, PHOX2A, PHOX2B, PHYH, PIGA, PIGM, PIK3CA, PIKFYVE, PINK1, PIP5K1C, PITX1, PITX2, PITX3, PJVK, PKD1, PKHD1, PKLR, PKP1, PKP2, PLA2G6, PLAGL1, PLCE1, PLEC, PLEKHG4, PLEKHG5, PLG, PLN, PLOD1, PLOD2, PLP1, PML, PMM2, PMP22, PMS1, PMS2, PNKD, PNKP, PNP, PNPLA2, PNPLA6, PNPO, POLG, POLG2, POLH, POMC, POMGNT1, POMT1, POMT2, POR, PORCN, POU1F1, POU3F4, POU4F3, POU6F2, PPARG, PPOX, PPP2R2B, PPT1, PQBP1, PRCC, PRCD, PREPL, PRF1, PRG4, PRICKLE1, PRKAR1A, PRKCG, PRKCSH, PRKN, PRKRA, PRLR, PRNP, PROC, PRODH, PROK2, PROKR2, PROM1, PROP1, PROS1, PRPF3, PRPF31, PRPF8, PRPH, PRPH2, PRPS1, PRSS1, PRSS12, PRSS2, PRTN3, PRX, PSAP, PSAT1, PSEN1, PSEN2, PSPH, PSTPIP1, PTCH1, PTCH2, PTEN, PTF1A, PTH, PTH1R, PTPN11, PTPRC, PTS, PUS1, PYCR1, PYGL, PYGM, QDPR, RAB23, RAB27A, RAB3GAP1, RAB3GAP2, RAB7A, RAC2, RAD51, RAF1, RAG1, RAG2, RAI1, RANBP2, RAPSN, RARA, RARS2, RASA1, RAX, RAX2, RB1, RBM15, RBM28, RBMY1A1, RCC1L, RD3, RDH12, RDH5, RDX, RECQL4, REEP1, REG1A, RELN, REN, RET, RFC2, RFX5, RFXANK, RFXAP, RGR, RGS9, RGS9BP, RHAG, RHCE, RHO, RIMS1, RIN2, RLBP1, RNASEH2A, RNASEH2B, RNASEH2C, RNASEL, RNASET2, RNF135, RNF139, ROBO3, ROM1, ROR2, RP1, RP2, RP9, RPE65, RPGR, RPGRIP1, RPGRIP1L, RPL11, RPL35A, RPL5, RPS14, RPS17, RPS19, RPS24, RPS6KA3, RPS7, RS1, RSPH4A, RSPH9, RSPO1, RSPO4, RTL1, RUNX1, RUNX2, RYR1, RYR2, SACK1H, SACS, SAG, SALL1, SALL4, SAMD9, SAMHD1, SAR1B, SARDH, SART3, SAT1, SATB2, SBDS, SBF2, SC5D, SCARB2, SCN1A, SCN1B, SCN2A, SCN4A, SCN4B, SCN5A, SCN9A, SCNN1A, SCNN1B, SCNN1G, SCO1, SCO2, SCP2, SDHA, SDHAF1, SDHAF2, SDHB, SDHC, SDHD, SEC23A, SEC23B, SEC63, SECISBP2, SELENON, SEMA3E, SEMA4A, SEMA5A, SEPTIN9, SERPINA1, SERPINA6, SERPINC1, SERPINE1, SERPINF2, SERPING1, SERPINI1, SET, SETBP1, SETX, SFTPA1, SFTPB, SFTPC, SGCA, SGCB, SGCD, SGCE, SGCG, SGSH, SH2D1A, SH3BP2, SH3PXD2B, SH3TC2, SHANK3, SHH, SHOX, SHROOM4, SI, SIL1, SIM1, SIX1, SIX3, SIX5, SIX6, SLC11A1, SLC11A2, SLC12A1, SLC12A3, SLC12A6, SLC16A1, SLC16A12, SLC16A2, SLC17A5, SLC17A8, SLC19A2, SLC19A3, SLC1A3, SLC22A12, SLC22A4, SLC22A5, SLC25A1, SLC25A13, SLC25A15, SLC25A19, SLC25A20, SLC25A22, SLC25A3, SLC25A38, SLC25A4, SLC26A2, SLC26A3, SLC26A4, SLC26A5, SLC27A4, SLC29A3, SLC2A1, SLC2A10, SLC2A2, SLC2A9, SLC33A1, SLC34A2, SLC34A3, SLC35A1, SLC35C1, SLC35D1, SLC36A2, SLC37A4, SLC39A13, SLC39A4, SLC3A1, SLC40A1, SLC44A4, SLC45A2, SLC46A1, SLC49A4, SLC4A1, SLC4A11, SLC4A4, SLC52A3, SLC5A1, SLC5A2, SLC5A5, SLC67A1, SLC6A18, SLC6A19, SLC6A20, SLC6A5, SLC6A8, SLC7A7, SLC7A9, SLC9A6, SLURP1, SMAD4, SMAD9, SMARCA4, SMARCAL1, SMARCB1, SMC1A, SMC3, SMN1, SMN2, SMPD1, SMS, SNAI2, SNAP29, SNCA, SNCB, SNRPN, SNX3, SOD1, SOS1, SOST, SOX10, SOX18, SOX2, SOX3, SOX9, SP110, SPART, SPAST, SPATA7, SPG11, SPG21, SPG7, SPINK1, SPINK5, SPINT2, SPR, SPRED1, SPTA1, SPTB, SPTBN2, SPTLC1, SRD5A2, SRPX2, SRY, SS18, SSTR5, SSX1, SSX2, SSX2B, SSX2IP, ST14, ST3GAL5, STAR, STAT1, STAT3, STAT5B, STIL, STIM1, STK11, STK25, STRA6, STRC, STS, STX11, STXBP1, SUCLA2, SUCLG1, SUFU, SUGCT, SUMF1, SUMO1, SUOX, SURF1, SUZ12, SYN1, SYNE1, SYNE2, SYNGAP1, TAC3, TACO1, TACR3, TACSTD2, TAF1, TAL1, TAL2, TALDO1, TAP1, TAP2, TAPBP, TARDBP, TAT, TBC1D24, TBCE, TBL2, TBP, TBX1, TBX15, TBX19, TBX22, TBX3, TBX4, TBX5, TBXAS1, TBXT, TCAP, TCF3, TCF4, TCIRG1, TCL1A, TCN2, TCOF1, TDP1, TEAD1, TECTA, TEK, TERT, TF, TFAP2A, TFAP2B, TFB1M, TFE3, TFG, TFR2, TGFA, TGFB1, TGFB2, TGFB3, TGFBI, TGFBR1, TGFBR2, TGIF1, TGM1, TGM5, TH, THAP1, THBD, THPO, THRB, TIMM8A, TIMP3, TINF2, TK2, TLR2, TLR3, TLX1, TMC1, TMC6, TMC8, TMCO1, TMEM126A, TMEM185A, TMEM43, TMEM67, TMEM70, TMIE, TMPO, TMPRSS15, TMPRSS3, TMPRSS6, TNFRSF10B, TNFRSF11A, TNFRSF11B, TNFRSF13B, TNFRSF1A, TNFSF11, TNNI2, TNNI3, TNNT1, TNNT2, TNNT3, TNXB, TOPORS, TOR1A, TP53, TP63, TPI1, TPM2, TPM3, TPMT, TPO, TPP1, TPR, TRAPPC2, TREH, TREM2, TREX1, TRH, TRHR, TRIM24, TRIM27, TRIM32, TRIM33, TRIM37, TRIOBP, TRMU, TRPC6, TRPM4, TRPM6, TRPM7, TRPS1, TSC1, TSC2, TSEN2, TSEN34, TSEN54, TSFM, TSHB, TSHR, TSPAN7, TSPYL1, TTBK2, TTC8, TTN, TTPA, TTR, TUBA1A, TUBB2B, TULP1, TUSC3, TWIST1, TYK2, TYMP, TYR, TYROBP, TYRP1, UBA1, UBE2A, UBE3A, UBIAD1, UBR1, UCHL1, UFD1, UGT1A1, UGT1A10, UGT1A3, UGT1A4, UGT1A5, UGT1A6, UGT1A7, UGT1A8, UGT1A9, UMOD, UMPS, UNC13D, UNC93B1, UNG, UPB1, UPF3B, UQCRB, UQCRQ, UROC1, UROD, UROS, USH1C, USH1G, USH2A, USP9Y, UTP4, VANGL1, VAPB, VCAN, VCL, VCP, VDR, VHL, VKORC1, VLDLR, VMA21, VPS13A, VPS13B, VPS33B, VRK1, VSX1, VSX2, VWF, WAS, WASHC5, WDPCP, WDR35, WDR36, WFS1, WHRN, WNK1, WNK4, WNT10A, WNT10B, WNT3, WNT4, WNT7A, WRN, WT1, WWOX, XDH, XIAP, XK, XPA, XPC, YARS1, YEATS4, ZAP70, ZBTB16, ZDHHC9, ZEB1, ZEB2, ZFP57, ZFP90, ZFPM2, ZFYVE26, ZIC1, ZIC2, ZIC3, ZIC4, ZMPSTE24, ZMYM2, ZNF41, ZNF469, ZNF674, ZNF750, ZNF81

Column: oncotarget-05-3697-s002.xlsx-KSIN_Hubs-Gene_symbol_target_kinase_gene
Caption: its substrate protein. In total, we collected 173,460 non-redundant phosphorylation sites in 18,610 proteins (**Supplementary Table S2**)
Genes (90): ABL1, ABL2, ACVR1, ACVR1B, AKT1, AKT2, ARAF, AURKA, AURKB, BRAF, BTK, CAMK1D, CAMK2A, CAMK4, CDK2, CDK4, CDK5, CDK6, CDK7, CDK9, CHEK1, CLK1, CLK3, CSK, CSNK1G1, CSNK1G2, CSNK2A1, CSNK2A2, DAPK1, DAPK3, DDR1, DYRK1A, EGFR, ERBB2, FGFR1, FGFR2, FGFR4, FYN, GRK2, GSK3B, HASPIN, HCK, IGF1R, IKBKB, INSR, ITK, JAK2, LCK, LYN, MAP2K1, MAPK1, MAPK10, MAPK12, MAPK14, MAPK3, MAPK8, MAPK9, MAPKAPK2, MET, MTOR, NEK2, PDGFRB, PDK1, PDPK1, PIM1, PLK1, PRKAA1, PRKACA, PRKCA, PRKCB, PRKCD, PRKCI, PRKCQ, PTK2, PTK2B, RAF1, RET, ROCK1, ROCK2, RPS6KA1, SGK1, SRC, SRPK2, SYK, TNK2, TTK, TYK2, WEE1, YES1, ZAP70

Column: oncotarget-05-3697-s002.xlsx-KSIN_Hubs-Gene_symbol_drug_target_gene; oncotarget-05-3697-s002.xlsx-KSIN_Hubs-Gene_symbol_drug_target_gene_1
Caption: its substrate protein. In total, we collected 173,460 non-redundant phosphorylation sites in 18,610 proteins (**Supplementary Table S2**)
Genes (120): ABL1, ABL2, ACVR1, ACVR1B, AKT1, AKT2, ANXA1, ANXA2, AR, ARAF, AURKA, AURKB, BRAF, BTK, CAMK2A, CAMK4, CDC25B, CDK1, CDK2, CDK4, CDK5, CDK6, CDK7, CDK9, CFL1, CLK1, CLK3, CREB1, CSK, CSNK1G1, CSNK1G2, CSNK2A1, CTBP1, CTNNB1, DAPK1, DAPK3, DDR1, DYRK1A, EGFR, ENO1, ERBB2, ESR1, FGFR1, FGFR2, FGFR4, FOS, FYN, GRK2, GSK3B, HASPIN, HCK, HIF1A, HLCS, IGF1R, IKBKB, INSR, IRS1, ITK, JAK2, JUN, KRT8, LCK, LIG1, LYN, MAP2K1, MAPK1, MAPK10, MAPK12, MAPK14, MAPK3, MAPK8, MAPKAPK2, MET, MTOR, NFKB1, NOC2L, NOS3, NR3C1, PDGFRB, PDPK1, PIM1, PKM, PLD2, PLK1, PPP2CA, PPP2R1A, PRKAA1, PRKACA, PRKAR1A, PRKCA, PRKCB, PRKCI, PRKCQ, PSMA6, PTK2, PTK2B, RAD51, RAF1, RB1, RELA, RET, ROCK1, ROCK2, RPS6KA1, RXRA, S100A11, SGK1, SHC1, SRC, SRPK2, SYK, TH, TNK2, TNNI3, TOP2A, TTK, TYK2, XRCC4, YES1, ZAP70

Column: oncotarget-05-3697-s002.xlsx-KSIN_non-hubs-Gene_symbol_target_kinase_gene
Caption: its substrate protein. In total, we collected 173,460 non-redundant phosphorylation sites in 18,610 proteins (**Supplementary Table S2**)
Genes (26): ACVRL1, CAMK1G, CAMK2B, CAMK2G, CASK, CDK8, CSNK1G3, DMPK, EPHA2, FGFR3, FLT1, FLT3, FLT4, GRK3, IRAK4, JAK3, KDR, KIT, MAPKAPK3, NTRK1, PDGFRA, PDK2, PDK3, PDK4, STK26, TGFBR1

Column: oncotarget-05-3697-s002.xlsx-KSIN_non-hubs-Gene_symbol_drug_target_gene; oncotarget-05-3697-s002.xlsx-KSIN_non-hubs-Gene_symbol_drug_target_gene_1
Caption: its substrate protein. In total, we collected 173,460 non-redundant phosphorylation sites in 18,610 proteins (**Supplementary Table S2**)
Genes (288): AARS2, ABCA1, ABCB1, ABCC1, ACACA, ACACB, ACE, ACP1, ACVRL1, ADRB1, ADRB2, AGTR1, AHR, ALDH5A1, ALOX5, APOE, APP, AQP1, ARPC1B, ARPC5, ASIC1, ATP1A1, AVPR2, AXIN1, BCL2, BDKRB2, BLM, BLVRA, C1R, CA5B, CA9, CACNA1C, CACNA1H, CACNB2, CAD, CALM1, CANX, CASK, CASP3, CAT, CCNA2, CCND1, CD247, CD33, CD3E, CD3G, CD4, CD44, CD46, CDH5, CDK16, CDK5R1, CDK8, CFTR, CHRM2, CHRNA7, CKM, CRAT, CSF2RB, CSNK1G3, CTLA4, CTPS1, CYP17A1, CYP19A1, CYP3A4, CYTH2, DAPP1, DBNL, DCK, DDX6, DGKA, DGKD, DMPK, DNMT1, DSTN, DUT, EEF2, EGLN2, EIF4E, EPHA2, EPRS1, ESR2, F3, F5, FARS2, FARSA, FBP1, FCGR2A, FCGR2B, FCGR2C, FGA, FGF2, FGFR3, FLT1, FLT3, FLT4, FPR1, FURIN, GAD1, GAPDH, GHR, GJA1, GLO1, GLRB, GMPS, GPI, GPX1, GRIA1, GRIN1, GRIN2A, GRIN2B, GRK3, GSN, GSTA4, GSTP1, HDAC1, HDAC2, HDAC3, HDAC6, HDAC7, HDAC8, HDAC9, HHEX, HLA-A, HLA-B, HMOX1, HNF4A, HRH1, HSD17B10, HSP90AA1, HSP90AB1, HSPA8, IFNAR1, IGF2R, IGFBP3, IL2RA, IL2RB, IMPDH2, INCENP, ITGA4, ITGB1, ITGB2, ITGB3, ITPKA, JAK3, KARS1, KCNC4, KCND2, KCNH2, KCNJ1, KCNJ3, KCNK3, KCNK9, KCNMA1, KCNN2, KCNQ1, KDM5D, KDR, KIT, KRAS, LDHA, LIG3, LRP1, LY96, MAOA, MAP2, MAPK8IP1, MAPKAPK3, MED1, MME, MMP14, MMP2, MRTFA, NCOA1, NCOA2, NDE1, NDUFA13, NDUFB2, NDUFB4, NDUFS4, NFKB2, NMNAT1, NMT1, NNT, NOS2, NR0B2, NR1H3, NR1H4, NR1I2, NR1I3, NTRK1, OPRD1, OPRM1, PAH, PAICS, PARK7, PARP1, PBRM1, PDC, PDE10A, PDE11A, PDE3A, PDE3B, PDE4A, PDE4B, PDE4C, PDE4D, PDE5A, PDE6G, PDGFRA, PDHA1, PDHA2, PDK2, PDK3, PGR, PIK3C3, PIK3R1, PIK3R3, PIN1, PLA2G4A, PLAU, PLD1, PLEKHA4, PLG, PMAIP1, PPARA, PPARG, PPP1CA, PPP2R5C, PRDX5, PRDX6, PRKAB1, PSMA7, PTGIR, PTPN1, PTPN6, PYCR1, PYCR2, PYGB, QDPR, RAC1, RARA, RARG, RHOA, RHOB, RPL11, RPL13A, RPLP2, RRM2, RRM2B, RXRG, SCN5A, SDC2, SEC14L2, SLC12A1, SLC12A2, SLC12A3, SLC12A6, SLC25A4, SLC6A2, SLC6A4, SLC9A1, SMPD1, SNAP25, SOD1, SPR, SSTR2, STAT5B, STK26, TBXA2R, TFPI, TGM2, THRA, THRB, TLR4, TNF, TOP1, TPR, TRPM8, TRPV1, TUBA1C, TUBB3, TUBG1, TYMS, TYR, VDAC1, VDR, VTN

Column: oncotarget-05-3697-s002.xlsx-PPIN_hubs-Gene_symbol_target_kinase_gene
Caption: its substrate protein. In total, we collected 173,460 non-redundant phosphorylation sites in 18,610 proteins (**Supplementary Table S2**)
Genes (90): ABL1, ABL2, ACVR1, ACVR1B, AKT1, AKT2, ARAF, AURKA, AURKB, BRAF, BTK, CAMK2A, CAMK2G, CASK, CDK2, CDK4, CDK5, CDK6, CDK7, CDK8, CDK9, CHEK1, CSF1R, CSK, CSNK2A1, CSNK2A2, DAPK1, DMPK, EGFR, EPHA2, ERBB2, FGFR1, FGFR2, FGFR3, FLT1, FYN, GRK2, GSK3B, HCK, IGF1R, IKBKB, INSR, IRAK4, ITK, JAK2, JAK3, KDR, KIT, LCK, LYN, MAP2K1, MAPK1, MAPK10, MAPK12, MAPK14, MAPK3, MAPK8, MAPK9, MAPKAPK2, MET, MTOR, NEK2, NTRK1, PDGFRA, PDGFRB, PDPK1, PIM1, PLK1, PRKACA, PRKCA, PRKCB, PRKCD, PRKCI, PRKCQ, PTK2, PTK2B, RAF1, RET, ROCK1, RPS6KA1, SGK1, SRC, SYK, TEK, TGFBR1, TNK2, TYK2, WEE1, YES1, ZAP70

Column: oncotarget-05-3697-s002.xlsx-PPIN_hubs-Gene_symbol_drug_target_gene; oncotarget-05-3697-s002.xlsx-PPIN_hubs-Gene_symbol_drug_target_gene_1
Caption: its substrate protein. In total, we collected 173,460 non-redundant phosphorylation sites in 18,610 proteins (**Supplementary Table S2**)
Genes (438): A2M, ABCA1, ABL1, ABL2, ACACA, ACAT1, ACP1, ACTA1, ACTR2, ACTR3, ACVR1, ACVR1B, ADRB2, AGTR1, AHR, AIFM1, AKT1, AKT2, ALDOA, ANXA1, ANXA2, APEX1, APOE, APP, AR, ARAF, ARF1, ARF6, ARPC2, ATIC, ATP1A1, ATP5F1A, ATP5F1B, ATP5F1C, AURKA, AURKB, AXIN1, B2M, BAG1, BCL2, BEX3, BLM, BRAF, BTK, C1QA, CACNA1A, CACNA1C, CAD, CALM1, CALR, CAMK2A, CANX, CASK, CASP1, CASP3, CAST, CCL2, CCNA2, CCND1, CD2, CD247, CD3E, CD4, CD44, CDC25B, CDH5, CDK1, CDK2, CDK4, CDK5, CDK5R1, CDK6, CDK7, CDK8, CDK9, CEACAM1, CFL1, CFTR, CHD1, CKB, COL1A1, COL1A2, COL2A1, COPG1, CPE, CREB1, CRP, CSF1R, CSF2RB, CSF3R, CSK, CSNK2A1, CTBP1, CTNNB1, CTPS1, CTSA, CTSB, CTSD, CTSG, CTSL, CYCS, CYTH2, DAPK1, DBNL, DCD, DMPK, DNMT1, DPP4, DRD2, DUSP23, EEF2, EGFR, EGLN3, EIF4E, ELANE, ELN, ENO1, EPHA2, EPRS1, ERBB2, ESR1, ESR2, ESRRA, F10, F2, F2R, F8, FASN, FCGR2B, FGA, FGF2, FGFR1, FGFR2, FGFR3, FLT1, FNTA, FOS, FTH1, FTL, FURIN, FYN, GAPDH, GCDH, GHR, GJA1, GLUD1, GLUL, GNAS, GNB1, GOT2, GP1BA, GRIA1, GRIN1, GRIN2B, GRIN2D, GRK2, GSK3B, GSN, GSTK1, GSTP1, GZMB, HADHA, HCK, HDAC1, HDAC2, HDAC3, HDAC6, HDAC7, HDAC8, HDAC9, HIF1A, HLA-A, HLA-B, HNF4A, HPRT1, HRAS, HSP90AA1, HSP90AB1, HSP90B1, HSPA1A, HSPA5, HSPA8, HSPG2, HTR2A, IFNAR1, IGF1R, IGF2R, IGFBP3, IKBKB, IL2RB, IL2RG, IL3RA, IMMT, IMPDH2, INSR, IRS1, ITGA4, ITGAV, ITGB1, ITGB2, ITGB3, ITK, JAK2, JAK3, KAT2B, KCNQ1, KDR, KIF5B, KIT, KRAS, KRT8, L3MBTL1, LCK, LDHA, LRP1, LRP2, LYN, MAF, MAP1A, MAP2, MAP2K1, MAPK1, MAPK10, MAPK12, MAPK14, MAPK3, MAPK8, MAPK8IP1, MAPKAPK2, MED1, MET, MGMT, MIF, MME, MMP14, MMP2, MTHFD1, MTNR1A, MTNR1B, MTOR, MYL12A, NAGK, NCOA1, NCOA2, NFKB1, NFKB2, NID1, NME1, NME2, NOC2L, NOS1, NOS3, NR0B2, NR1H2, NR1H3, NR1H4, NR1I2, NR3C1, NRIP1, NRP1, NTRK1, PAFAH1B3, PAICS, PARK7, PARP1, PBRM1, PCK1, PCMT1, PDGFRA, PDGFRB, PDHB, PDPK1, PFAS, PFN2, PGR, PHYH, PIK3CA, PIK3CG, PIK3R1, PIK3R2, PIK3R3, PIM1, PIN1, PKM, PLA2G2A, PLA2G4A, PLAT, PLAU, PLAUR, PLD1, PLD2, PLG, PLK1, PMS2, PNP, POLA1, POLA2, PPARA, PPARD, PPARG, PPIA, PPIB, PPP1CA, PPP2CA, PPP2CB, PPP2R1A, PPP2R2A, PPP3CA, PPP4C, PRDX2, PRKAB1, PRKAB2, PRKACA, PRKAR1A, PRKCA, PRKCB, PRKCI, PRKCQ, PRLR, PSMA1, PSMA2, PSMA3, PSMA4, PSMA5, PSMA6, PSMA7, PSMB1, PSMB3, PSMB4, PSMB5, PSMB6, PSMB7, PSMD1, PSMD14, PSMD2, PTK2, PTK2B, PTPN1, PTPN6, PTPRS, PYGM, QDPR, RAB6A, RAC1, RAD51, RAF1, RAP2A, RARA, RARB, RARG, RB1, RBM14, RELA, RET, RHOA, RHOB, ROCK1, RPL11, RPL13A, RPL15, RPL23, RPL23A, RPL3, RPL5, RPL8, RPLP2, RPS6KA1, RTCA, RXRA, RXRB, RXRG, RYR1, S100A1, S100A4, S100B, SCN5A, SCN9A, SCNN1A, SDC2, SDHA, SERPINA1, SERPINA5, SERPINB2, SETD7, SGK1, SHC1, SHMT2, SIRT5, SKP1, SLC25A5, SLC25A6, SNAP25, SNRPA, SOD1, SRC, STAT5B, SYK, TAP1, TARS1, TF, TGM2, THRA, THRB, TLR2, TLR4, TLR9, TNF, TNFRSF1B, TNFSF11, TNK2, TOP1, TOP2A, TOP2B, TPI1, TPR, TUBA1A, TUBA1B, TUBA1C, TUBA3C, TUBA4A, TUBB, TUBB1, TUBB2B, TUBB3, TUBB4A, TUBB4B, TUBG1, TYK2, VAMP2, VARS1, VDAC1, VDR, VEGFA, VTN, VWF, XRCC4, YES1, ZAP70

Column: oncotarget-05-3697-s002.xlsx-PPIN_non-hubs-Gene_symbol_target_kinase_gene
Caption: its substrate protein. In total, we collected 173,460 non-redundant phosphorylation sites in 18,610 proteins (**Supplementary Table S2**)
Genes (35): ACVRL1, AMHR2, CAMK1D, CAMK1G, CAMK2B, CAMK4, CLK1, CLK3, CSNK1G1, CSNK1G2, CSNK1G3, DAPK3, DDR1, DYRK1A, EPHA7, EPHB4, ERN1, FGFR4, FLT3, FLT4, GRK3, HASPIN, MAP3K9, MAPKAPK3, MERTK, PDK1, PDK2, PDK3, PDK4, ROCK2, SLK, SRPK2, STK17B, STK26, TTK
